Paper: PMC12732035
Gene lists read by software from the paper's tables and supplementary files (Rummagene). Names were converted to human gene symbols, whatever the organism studied; row order is not kept.

Column: dentistry-13-00577.nxml-Table_1-Name_of_Genes
Genes (8): ACVR1, CCL5, CX3CL1, GAPDH, MT-CO2, PPBP, RPS6KB1, TGFBR1
